Paper: PMC10158786
Source: Rummagene, which extracts columns of genes from supplementary tables. Genes are given as human symbols even where the study used another organism, and not in the table's order.

Column: MOL2-17-765-s003.xlsx-Sheet1-Unnamed_4
Caption: and exon breakpoints (‘exon to intron’, ‘intron to exon’ or ‘exon to exon’) (Table **S1**)  Table S1. DNA‐based NGS data of uncommon ALK rearrangements  Click here for additional data file
Genes (16): AFF1, ARHGEF33, BABAM2, CCDC9, DCTN1, EML4, JHY, KAT6A, KIF5B, PDIA6, PRR23C, SAMD12, SFTPB, SQSTM1, TOGARAM2, TPM3
